Paper: PMC13422749
Gene lists read by software from the paper's tables and supplementary files (Rummagene). Names were converted to human gene symbols, whatever the organism studied; row order is not kept.

Column: v1.xml-Table_5-Unnamed_0; v1.xml-Table_6-Unnamed_0; v1.xml-Table_7-Gene
Genes (9): PLAU, APP, MPO, SORL1, A2M, NOS3, BLMH, APBB2, ACE

Column: v1.xml-Table_9-Unnamed_0; v1.xml-Table_10-Unnamed_0
Genes (8): ADRB2, PRKN, NOD2, CALCR, APP, BRCA2, ABCC8, LDLR
